Paper: PMC12215023
Source: Rummagene, which extracts columns of genes from supplementary tables. Genes are given as human symbols even where the study used another organism, and not in the table's order.

Column: 41598_2025_Article_7597.nxml-Table_1-Gene; 41598_2025_Article_7597.nxml-Table_2-Gene
Genes (9): ACER3, DEGS1, GJC2, PLEKHG2, POLR1C, RARS1, RNF220, TMEM63A, TUBB4A
